Paper: PMC5575985 (part 3 of 3)
Source: Rummagene, which extracts columns of genes from supplementary tables. Genes are given as human symbols even where the study used another organism, and not in the table's order.

Column: mp2016192x3.xlsx-ST14-Unnamed_1
Caption: Click here for additional data file
Genes (90): PDE6A ZBTB46 DYRK2 RUNX1 C1QL3 ZNF264 BCAN B3GNT9 KCNIP2 NR3C2 ZBTB16 TSPAN5 RBPMS LRIG1 HEXIM1 GLTPD2 TBC1D5 CYP26C1 CCSER2 PRDM16 SLC7A11 BCL2L15 PCID2 EPGN TUBGCP2 OBSCN CERS2 ADAM11 VPS25 CACNA1H EML2 CRELD2 EPHA2 HNRNPA1 BAG6 KCNA3 TSSK3 HGSNAT SLC43A1 CYRIA CNTROB PTPRJ JDP2 TRA2B POU2AF3 FKBP5 ABCC1 INPP5F RASA3 PHGDH TXNIP CUTA ARMH4 CREB3L1 ITPR3 NFIX CBFB CAPZB KAT6B PTK7 SLC1A5 EYS NMNAT2 ETV6 SERINC5 HORMAD2 GPT2 CREB3L2 ANKRD44 CASZ1 NTF3 SPEG RPS6 PRTFDC1 COL26A1 AP1B1 BAIAP3 CES3 IL17RC AHRR PHF7 MON1A SLC6A9 EBF4 MBNL1 MYLK CD96 LRRC8D EWSR1 RNF39
